Paper: PMC12520108
Gene lists read by software from the paper's tables and supplementary files (Rummagene). Names were converted to human gene symbols, whatever the organism studied; row order is not kept.

Column: KAUO_4_2560903.nxml-Table_1-Disease_genes
Genes (8): DYNC1H1, EPG5, RAB7A, RUBCN, SNAP29, VPS16, VPS41, WDR45
